Paper: PMC11064510
Gene lists read by software from the paper's tables and supplementary files (Rummagene). Names were converted to human gene symbols, whatever the organism studied; row order is not kept.

Column: spectrum.02720-23-s0008.xlsx-Sheet1-Supplementary_Table_4_Correlation_matrix_among_immune-related_genes_and_KRAS_mutation-associated_gut_microbiota
Genes (131): TNFRSF17, CX3CL1, TNFSF14, CD244, CCR10, CCL3, CCL18, CCR7, PDCD1, STING1, CD40LG, KLRK1, RAET1E, XCR1, CD40, CCL21, TNFRSF25, CD276, VTCN1, TNFSF15, CCR8, CXCR1, HHLA2, BTLA, NRP1, PDCD1LG2, CD200, CX3CR1, CD96, CCR3, TNFRSF8, CXCL5, LAG3, CCR2, TMIGD2, CCR1, CCR6, CCL19, CCL25, CD200R1, CXCL16, TNFSF9, IL6R, IL10RB, CXCL2, CCL4, ICOS, CXCR3, TNFRSF13C, CCL2, CD86, TIGIT, CCR4, CCL11, CXCL14, CD80, CCR5, TNFRSF9, CCL16, ENTPD1, CCL23, CXCL10, KIR2DL3, CCL28, CXCL6, TNFSF18, XCL2, CCL27, CD44, CXCR5, MICB, CCL1, PVR, CXCL11, IL6, CCL24, BTNL2, LAIR1, CCR9, CCL14, TNFSF13B, CXCL12, CXCR6, CCL7, CXCL17, CXCL9, XCL1, CCL26, CTLA4, LGALS9, IL10, TNFRSF4, CD48, CCL22, TNFRSF13B, TNFRSF18, CCL15, CCL5, CXCR2, TNFSF4, CXCL3, ICOSLG, CD160, CCL20, HAVCR2, CD28, CXCR4, KIR3DL1, IDO1, IDO2, CXCL8, CXCL1, CCL8, IL2RA, LTA, KLRC1, CD70, TGFB1, CXCL13, CCL17, ULBP1, CD274, CD27, NT5E, CCL13, TGFBR1, KIR2DL1, KDR, TNFRSF14, ADORA2A, TNFSF13
